Paper: PMC10952357
Source: Rummagene, which extracts columns of genes from supplementary tables. Genes are given as human symbols even where the study used another organism, and not in the table's order.

Column: FEBS-290-5040.nxml-Table_1-Gene
Genes (5): UFSP2, UFC1, DDRGK1, UBA5, UFM1
